Paper: PMC12378236 (part 11 of 16)
Source: Rummagene, which extracts columns of genes from supplementary tables. Genes are given as human symbols even where the study used another organism, and not in the table's order.

Column: 41467_2025_62523_MOESM11_ESM.xlsx-Fig_8c-f_Sup_Fig_11c-g-Unnamed_15
Genes (724): ABHD11, ABHD12, ABLIM3, ABO, ABRACL, ACP3, ACSL1, ACSM3, ACTN4, ADAM23, ADAMTS18, ADCY5, ADD3, ADGRE2, ADGRF1, ADGRG1, AFDN, AGR2, AGR3, AHNAK, AK4, AKR1C1, AKR1C2, AKTIP, ALAD, ALDH3B2, ALDOA, ALOX15, AMN, ANAPC16, ANP32A, ANXA1, ANXA11, ANXA3, ANXA7, AOPEP, AP1G2, AP1M2, AP1S1, ARF6, ARHGAP29, ARHGAP32, ARHGAP8, ARID3A, ARL4A, ARL4C, ARPC3, ARRDC1, ARRDC3, ASAH1, ASAP2, ATL2, ATP1A1, ATP6AP2, ATP6V1B1, B3GALT4, B3GNT3, B4GALT1, BACE2, BAIAP2, BARX2, BBLN, BCAP31, BICDL2, BID, BLNK, BMF, BMP2K, BMP3, BMP7, BNIP3L, BNIPL, BSPRY, BTF3L4, BTG1, C17orf58, C19orf33, C1GALT1, C1GALT1C1, C1orf116, C6orf132, CAB39L, CACUL1, CADM1, CALB2, CALM2, CAMK2N1, CAMSAP3, CAPG, CAPN1, CAPN2, CAPN5, CAPNS1, CAPNS2, CAPS, CARHSP1, CASP4, CASP6, CAST, CBLC, CCDC160, CCDC51, CCNG2, CCNO, CCNYL1, CCR7, CD24, CD36, CD46, CD55, CD9, CDA, CDC42SE1, CDH1, CDH26, CDH6, CDS1, CEBPA, CEBPB, CEBPD, CELSR1, CEMIP2, CEP15, CERCAM, CERS3, CERS4, CERS6, CFD, CGN, CHCHD7, CHMP3, CHMP4A, CHMP4B, CHMP4C, CIB1, CITED2, CITED4, CLCN3, CLDN10, CLDN4, CLDN6, CLDN7, CLIC1, CLIC3, CLINT1, CMTM6, CMTM8, CNDP2, CNKSR1, CNOT11, COL18A1, COMT, COPZ1, CPNE2, CPNE3, CPVL, CRABP2, CRB3, CREB3L2, CTNND1, CTSB, CTSC, CTTNBP2, CWH43, CXADR, CXCL1, CXCL17, CYB5A, CYB5R2, CYBA, CYP2W1, DAPK1, DAZAP2, DBI, DCAF11, DCXR, DDOST, DEFB1, DEGS2, DERA, DMKN, DOCK3, DSC2, DSG2, DSTN, DTNA, DUSP16, ECE1, ECH1, ECHDC2, ECHS1, ECI2, EFEMP1, EFNA1, EFNB2, EGR1, EHF, EIF4A3, ELF1, ELF3, ELF5, EMID1, EML1, EML4, EMP1, EPCAM, EPGN, EPS8L1, EPS8L2, ERBB2, ERBB3, ERMP1, ERP27, ERP29, ESRP1, ESRP2, ETHE1, EVPL, EXPH5, EZR, F11R, FAIM, FAM171A2, FAM20A, FAM3D, FGF12, FGFR3, FHDC1, FLNB, FLRT3, FOS, FOSB, FRAT2, FRMD4B, FRY, FUT4, FXYD3, FZD3, GALK1, GALNT12, GALNT3, GALNT7, GBP1, GBP2, GBP5, GBP6, GCC2, GCHFR, GCLM, GCNT1, GDPD3, GGCT, GGT6, GID8, GIPC1, GJB2, GJB6, GLMP, GLTP, GLUL, GMPR, GNG4, GNG5, GPM6A, GPR137B, GPR157, GPRC5A, GREP1, GRHL1, GRHL2, GRHL3, GRN, GSN, GSTP1, GSTT2B, H1-0, H2AJ, H3-3A, HACD3, HACL2, HAPLN3, HCAR2, HDHD3, HDLBP, HEBP1, HEBP2, HERPUD1, HES1, HES4, HEY1, HIF3A, HMGA1, HMGN3, HNRNPF, HOMER2, HOOK1, HOOK2, HOPX, HOXB7, HS3ST1, HSBP1L1, ICA1, ID2, IDH2, IER2, IGF1R, IGF2, IGF2BP3, IGFL2, IGSF9, IKZF2, IL1R1, IL36RN, IMPDH2, INAVA, IQGAP1, IRF2BPL, ISOC1, ISYNA1, ITM2B, ITPRID2, JADE1, JAG1, JMJD7, JUN, JUNB, JUP, KCNG1, KDM5B, KIF13B, KIT, KLF5, KLF6, KLK11, KRT10, KRT13, KRT15, KRT17, KRT18, KRT19, KRT23, KRT4, KRT7, KRT8, LAD1, LAPTM4A, LAPTM4B, LCN2, LDAF1, LEPROT, LGALS3, LGR4, LIPH, LITAF, LMAN2, LMBRD1, LMO4, LMO7, LMTK3, LPCAT4, LRATD1, LRRC1, LSR, LTBR, LYPD1, LYPD3, LYPD6B, MACC1, MACIR, MACROD2, MAFB, MAGI1, MAGI3, MAL, MAL2, MALL, MAML2, MAP3K1, MAP3K8, MAPK10, MAPK13, MAPK3, MARVELD3, MATN2, MBOAT1, MCL1, ME3, MED15, MEOX1, METRNL, METTL21A, MFGE8, MGST1, MGST2, MIF, MINDY2, MPP7, MPZL2, MT1X, MT2A, MTHFD2L, MTURN, MTUS1, MUC15, MUC16, MUC20, MUC4, MYH14, MYH9, MYL12B, MYL6, MYLIP, MYO5B, NAALADL2, NAGK, NANOS1, NAPRT, NAV2, NBEA, NBEAL2, NDRG1, NDRG2, NDUFC2, NEBL, NECTIN2, NECTIN4, NEDD4L, NFIL3, NHERF1, NHSL3, NIBAN2, NOTCH3, NPC2, NR2F6, NR4A1, NR4A2, NRP1, NSG1, NSUN7, NUDT4, NUDT8, NYNRIN, OCIAD2, OCLN, ODF2L, ORMDL2, OXGR1, PAG1, PALM2AKAP2, PALMD, PAM, PAQR4, PARD6B, PARP8, PATZ1, PAX1, PBX2, PCBD1, PCDH1, PCP4L1, PDCD4, PDE1C, PDGFD, PDSS2, PELI1, PERP, PET100, PIK3R1, PJA1, PKN2, PLAAT4, PLBD1, PLD1, PLEKHG1, PLEKHG4B, PLK2, PLXDC2, PLXNA2, PLXNB2, PNKD, PNMT, POLD4, POMC, PON2, PPCS, PPDPF, PPFIBP1, PPFIBP2, PPL, PPP1R13L, PPP1R1C, PPP1R3B, PPP4C, PRCP, PRDX3, PRDX4, PRDX6, PRKCI, PRKD1, PRLR, PRR13, PRR15L, PRSS12, PRSS22, PRSS23, PRSS8, PSD4, PSMB8, PSME1, PTPRF, PTPRG, PTTG1IP, PUDP, PXDNL, QPRT, RAB11A, RAB11FIP1, RAB13, RAB25, RAB27B, RAB38, RAB9A, RABGAP1L, RALB, RALBP1, RAP2C, RASSF7, RBM47, RECQL5, REEP5, REXO2, RGL2, RHOU, RHOV, RIPK4, RND3, RNF144B, RNF149, RPIA, RPL10, RPL31, RPL41, RPLP0, RTN4, RTTN, RXRA, S100A10, S100A11, S100A12, S100A14, S100A16, S100A6, S100A8, S100A9, SACK1H, SASH1, SAT1, SCARA3, SCEL, SCPEP1, SDC1, SDC4, SEC62, SEL1L3, SELENOP, SEMA3C, SERP1, SERPINB1, SERPINB2, SERPINB7, SFN, SFXN4, SGK1, SGMS1, SGMS2, SH2D3A, SH2D4A, SH3BGRL2, SH3GLB2, SH3KBP1, SH3YL1, SHMT1, SIAH2, SIPA1L2, SIX3, SLC12A2, SLC15A2, SLC16A3, SLC16A5, SLC34A2, SLC35C1, SLC37A1, SLC39A10, SLC39A2, SLC44A2, SLC67A1, SLC75A1, SLCO4C1, SLPI, SMAGP, SMIM22, SMIM5, SMTNL2, SORL1, SORT1, SOX2, SP140L, SPAG16, SPINT1, SPINT2, SPSB3, SPTBN2, SPTLC3, SQLE, SRPX2, SSBP2, SSH3, SSR4, ST14, ST6GALNAC1, STAP2, STK17B, STK24, STT3B, STXBP6, SUMF1, SYNGR1, SYPL1, SYTL4, SYTL5, TACSTD2, TAF15, TALDO1, TAX1BP1, TC2N, TCEA3, TCIM, TDRP, TEAD1, TEAD3, TECR, TFAP2C, TIAM1, TJP2, TJP3, TM4SF1, TM9SF2, TM9SF3, TMBIM6, TMC4, TMCO4, TMED10, TMED3, TMEM123, TMEM125, TMEM141, TMEM219, TMEM238, TMEM243, TMEM256, TMEM265, TMEM37, TMEM40, TMEM54, TMEM59, TMEM65, TMEM79, TMPRSS2, TMPRSS4, TMSB10, TMSB4X, TNFAIP8, TNFRSF21, TNNT2, TNNT3, TPD52, TRAF4, TRAPPC6A, TRIM16, TRIM2, TRIM29, TRIM38, TRIM56, TSC22D4, TSPAN12, TSPAN13, TSPAN5, TSPAN6, TSTD1, TUFT1, TXN, TXNIP, UBAC2, UBALD2, UBE2L6, UBL3, UBXN4, UCP2, UGT2B7, UNC13B, UNC5C, UNC5D, UPK1B, UPK2, UPK3B, UPK3BL1, UPK3BL2, VAMP8, VAT1, VGLL1, VPS37B, VPS4B, VTCN1, WEE1, WFDC2, WNT4, WSB1, WWC1, XBP1, YAP1, YPEL3, ZFHX3, ZFP36, ZFP36L1

Column: 41467_2025_62523_MOESM11_ESM.xlsx-Fig_8c-f_Sup_Fig_11c-g-Unnamed_18
Genes (1197): AACS, ABCA2, ABCC3, ABCG1, ABHD11, ABHD16A, ABHD2, ABI3BP, ABR, ACAP2, ACSL3, ACSS3, ACVR1, ACVR2A, ACYP2, ADA, ADAM10, ADAM15, ADAMTS5, ADAMTSL1, ADARB2, ADGRV1, ADI1, ADIPOR1, ADK, AFDN, AGO1, AGPAT1, AGPAT4, AGR2, AGR3, AHSA1, AIPL1, AKAP11, AKAP9, AKIRIN2, AKNAD1, ALG13, ALG2, ALOX5, AMD1, AMPD3, ANK2, ANKEF1, ANKRD10, ANKRD37, ANKRD39, ANKRD44, ANO9, ANXA11, ANXA6, AP1M2, AP3B2, AP3D1, APH1B, AQP1, ARC, ARF3, ARFGEF3, ARHGEF26, ARHGEF7, ARID1B, ARID5A, ARL6, ARMCX2, ARPC5L, ARRDC4, ARTN, ARX, ASCL1, ATAD1, ATG4A, ATG4D, ATOSA, ATP11A, ATP13A2, ATP2A3, ATP2C1, ATP5MK, ATP5PF, ATP6AP1, ATP6V0A1, ATP6V0B, ATP6V0C, ATP6V1A, ATP6V1C2, ATP6V1D, ATP6V1G1, ATP6V1H, ATP8A1, ATRX, AUH, AUTS2, AZGP1, B3GNT2, B4GALT5, BAG2, BAZ2A, BAZ2B, BCAS3, BCL11B, BCL2L1, BCL7A, BCR, BDH1, BEND7, BEX1, BEX2, BICDL2, BIK, BLCAP, BMF, BNIP3, BRD3, BRD3OS, BRSK1, BRSK2, BSCL2, BSG, BSPRY, BTG2, BUD23, C11orf16, C15orf61, C18orf32, C1GALT1C1, C1orf53, C22orf39, C9orf72, CA7, CA8, CACNA1H, CACNA2D1, CACNA2D3, CACNB2, CACNB3, CADPS, CADPS2, CALCA, CALCB, CALM3, CALML4, CALML5, CAMK2B, CAMK2N1, CANT1, CASZ1, CAVIN2, CBFA2T2, CBFA2T3, CCDC112, CCDC24, CCDC28B, CCNA1, CCNDBP1, CCP110, CCR6, CCT2, CCT5, CCT6A, CCT7, CD24, CD79A, CD81, CD99L2, CDC34, CDH2, CDH7, CDH8, CDK19, CDK2AP1, CDKN2B, CDS1, CDS2, CECR2, CEL, CELF1, CEP126, CEP15, CEP43, CERK, CETN3, CFAP20DC, CFAP298, CFAP36, CFAP65, CHD6, CHD7, CHGA, CHGB, CHIC2, CHLSN, CHMP1B, CHMP4B, CHMP4C, CHRNG, CHST11, CHST12, CIRBP, CISD1, CISD2, CKB, CLDN3, CLDN4, CLDN7, CLDN9, CLGN, CLIP3, CLPTM1L, CMAS, CMC1, CMIP, CMTM8, CMYA5, CNBP, CNMD, CNNM3, CNOT7, CNTN4, CNTNAP2, CNTNAP4, COBL, COPS4, COPS5, CORO7, COX17, COX6A1, COX7A2, COX7C, COXFA4, COXFA4L2, CPD, CPEB4, CPLX2, CPXM2, CRABP1, CRACDL, CRB3, CRELD1, CRIP2, CRIP3, CRMP1, CRYM, CSTPP1, CTBP1, CTDP1, CTNNA2, CTNND2, CTTN, CTXN1, CUTA, CXADR, CYB561, CYB5A, CYB5R1, CYB5R3, CYBA, CYCS, CYFIP2, CYP4F3, CYYR1, DAAM1, DAPL1, DAZAP2, DBNDD1, DCAF6, DCLK2, DCX, DDHD1, DDIT4, DDRGK1, DDX11, DDX24, DDX5, DEGS2, DENND4C, DEPP1, DESI2, DGKH, DHPS, DHRS7, DHX30, DHX36, DKK2, DLG2, DLL1, DLL3, DMPK, DMTN, DNAH11, DNAJA1, DNAJA2, DNAJB11, DNAJC12, DNAJC5B, DNAJC6, DNALI1, DNER, DOK6, DPP10, DPP3, DPY30, DPYSL5, DSCAML1, DTD1, DUSP22, DUSP26, DUSP8, DYNC1H1, DYNC1I1, DYNC1LI1, DYNC1LI2, DYNC2I1, DYNLL1, DYNLL2, DYNLT1, DYNLT3, DYRK1B, E2F5, EAF1, ECEL1, ECRG4, EEF2, EFHC1, EFR3B, EID1, EIF4A1, EIF4A2, ELAVL2, ELAVL4, ELFN1, ELL3, ELOC, ELOVL5, ENC1, ENO2, ENOPH1, ENPP4, ENTPD4, ENTPD6, ENTPD8, ENTREP1, ENY2, EPB41L5, EPCAM, EPHB1, EPHX1, EPN2, EPS8, EPS8L2, ERICH3, ERO1B, ERP44, ESPL1, ESPN, ESRP1, ESYT2, ETV1, EXD3, EXOC6, EXOSC4, EXOSC5, EYA1, F11R, FAABTP, FAAH2, FAM149A, FAM171A1, FAM174A, FAM184A, FAM20C, FAM3B, FAM53B, FAT1, FBLN7, FBRSL1, FBXL15, FBXO32, FGD4, FGF18, FGFR3, FIG4, FKBP4, FMC1, FNDC3A, FNDC5, FOXG1, FOXO6, FRMD3, FRYL, FSD1, FSIP2, FSTL5, FUNDC1, FXYD6, FZD3, FZD9, GABARAP, GABARAPL2, GABRB3, GADD45G, GALNS, GALNT7, GALR2, GAS7, GCA, GDAP1, GDE1, GDF11, GDI1, GFI1, GFRA1, GFRA4, GHR, GHRH, GID8, GIPC3, GKAP1, GLCCI1, GLUL, GNAO1, GNB1, GOLGB1, GPC2, GPRC5B, GPX2, GRAMD1B, GRB2, GRB7, GRIP1, GRM7, GRSF1, GSE1, GSTM3, GTF3C1, H1-0, H1-10, H2AC25, H2AC6, H2BC21, H3-3A, H3-3B, HAGH, HBP1, HBQ1, HDAC2, HDAC9, HDGF, HEMK2, HES6, HHATL, HHIP, HID1, HINT3, HIP1R, HIPK2, HOOK2, HOXB2, HS6ST1, HSP90AA1, HSPA1B, HSPA8, HSPH1, ICA1, ID2, IDH3A, IFT57, IGF1R, IGSF1, IGSF8, IKZF3, IMMP1L, INA, INKA2, INO80C, INPP5A, INPPL1, INSM1, IP6K2, IVNS1ABP, IZUMO4, JAG2, JAGN1, JKAMP, JMY, JPT1, JTB, JUND, KAT6B, KCNH2, KCNH3, KCNH5, KCNH8, KCNJ12, KCNMA1, KCTD13, KCTD17, KDM1A, KDM1B, KDM5B, KDM6B, KIAA0319L, KIDINS220, KIF19, KIF1A, KIF5B, KIF9, KIFBP, KISS1R, KIT, KLC1, KLC2, KLF13, KLHL1, KLHL14, KLHL23, KLHL24, KLK11, KLK12, KMT2C, KMT5C, KRCC1, KRT18, KRT80, KSR2, LAMTOR5, LARGE2, LARP1B, LCN12, LDB3, LDLRAD4, LDOC1, LEMD1, LEPROT, LFNG, LIG4, LIN7A, LLGL2, LMBR1, LMF2, LONRF2, LPCAT1, LRATD1, LRBA, LRCH3, LRG1, LRP11, LRP12, LRPAP1, LRRC24, LRRC26, LRRC49, LRRFIP1, LRRIQ1, LSR, LTAP1, LYPD1, LYRM9, LYSMD2, LZTS3, MACROH2A1, MAD2L2, MADD, MAFA, MAGI2, MAML3, MANBA, MANBAL, MANEAL, MAP1A, MAP1B, MAP1LC3A, MAP1LC3B, MAP1S, MAP2, MAP6, MAP7, MAP9, MAPK12, MAPK13, MAPK15, MAPK8IP1, MAPK8IP2, MAPRE3, MAPT, MARCHF3, MARCHF6, MARCHF9, MARK1, MARVELD2, MARVELD3, MB, MBNL3, MBOAT2, MCF2L, MCOLN3, MDP1, ME2, MED13, MED16, MED17, MEGF6, MEIS2, METTL25, MFNG, MFSD2A, MFSD6, MGAT4B, MGAT4C, MICAL1, MIEN1, MINDY2, MISP, MKRN1, MLLT3, MMADHC, MMP15, MMP16, MMP23B, MMP24OS, MNAT1, MOAP1, MOSPD1, MRFAP1, MRPL33, MRPL42, MRPS21, MRPS26, MSANTD3, MSC, MSI2, MTHFD2L, MTSS1, MTURN, MTUS2, MTX2, MUC20, MVP, MXI1, MYCL, MYEF2, MYO15A, MYOCD, MYOM3, NAAA, NADK, NAMPT, NAPB, NAPRT, NARS2, NAV1, NAXE, NBEA, NCAM1, NCOA3, NDEL1, NDNF, NDRG4, NDUFA5, NDUFA7, NDUFAB1, NDUFAF3, NDUFB4, NDUFC2, NDUFS3, NDUFV2, NEB, NEBL, NECAB3, NEFM, NEGR1, NELL1, NETO2, NEURL1, NEUROG1, NFE2L2, NFIX, NGRN, NHERF2, NICOL1, NIPAL3, NIPSNAP3A, NKIRAS2, NLK, NOPCHAP1, NPDC1, NPTN, NR2F6, NRARP, NRCAM, NRXN1, NSF, NSMCE1, NTHL1, NUAK2, NUCB2, NUDCD2, NUDT14, NUDT16L1, NWD1, OAZ1, OAZ2, OCIAD2, OFD1, OLFM1, ORAI2, ORMDL3, OSBP, OTUD4, OTUD7A, OVOL2, OXCT1, P4HTM, PACRG, PACSIN1, PAIP2, PAK3, PAM, PARD3B, PARD6A, PARP1, PARP6, PCBP1, PCBP4, PCCA, PCCB, PCDH17, PCDHA4, PCDHB1, PCDHB2, PCDHGB6, PCGF5, PCLO, PCM1, PCMTD1, PCMTD2, PCOLCE2, PCSK1N, PDCD2L, PDCD6, PDE4DIP, PDE5A, PDGFD, PDZD8, PEBP1, PEDS1, PET100, PEX5L, PFKFB2, PGAM2, PHF8, PHLDA1, PHTF1, PICK1, PIGP, PIK3R3, PIMREG, PIP4P1, PIR, PKIA, PKIG, PKN1, PKP2, PLA2G2A, PLAAT3, PLAC8, PLEKHA3, PLEKHA6, PLEKHB1, PLEKHG5, PLEKHH2, PLEKHJ1, PLIN5, PLLP, PLPP4, PLS1, PLXNB1, PMAIP1, PNMA6A, PNP, PNPLA2, PNPLA8, PNRC1, PODXL2, POLR2K, POLR3G, POR, POU5F1, PPCS, PPFIA2, PPM1B, PPM1G, PPM1H, PPM1L, PPP1R16A, PPP1R1A, PPP1R37, PRDM5, PRDX1, PRDX2, PRELID3B, PRH2, PRKAG2, PRKCG, PRKD2, PRMT1, PRMT6, PROX1, PRPS1, PRR15, PRR15L, PRR36, PRR7, PRRC2B, PRRT3, PRSS2, PSD, PSME1, PTCD1, PTGR3, PTP4A3, PTPMT1, PTPRK, PTS, PWWP2B, PXDC1, PYCR2, QPCT, QSOX2, R3HDM4, RAB11A, RAB18, RAB3A, RAB3B, RAB3IP, RAB4B, RAB9A, RABGAP1L, RABGGTB, RALGDS, RALGPS1, RALYL, RAP1GDS1, RASSF10, RASSF4, RASSF6, RB1CC1, RBM24, RBM38, RBP1, RC3H2, RCAN2, RCN2, REEP2, REEP5, RELN, REV3L, REXO2, RGS17, RHBDL1, RHOB, RHPN1, RIC3, RIMS2, RNASEK, RNASET2, RNF11, RNF150, RNF183, RNF187, RNF224, ROBO1, RPAIN, RPH3AL, RPN2, RPRM, RPS19BP1, RPS6KA2, RPS6KA6, RRAGA, RSPH1, RSPH10B, RTL5, RTL8A, RTN3, RUFY3, RUNDC3A, RUNX1, RUNX1T1, RUVBL1, RXYLT1, SACK1F, SALL1, SALL2, SAMHD1, SAP30, SARAF, SATB2, SAXO6, SBK1, SCAMP1, SCAMP5, SCAND1, SCG3, SCG5, SCML2, SCN3A, SCN3B, SCNN1A, SCOC, SCRN1, SDHAF2, SEC11C, SELENOI, SELENOK, SELENOT, SEMA6A, SERINC2, SERINC3, SERINC5, SEZ6L2, SGK1, SH3BGRL3, SH3BP2, SH3GLB2, SH3TC1, SHANK2, SHC2, SHISA9, SHOC2, SIGIRR, SIK2, SIMC1, SINHCAF, SIX1, SIX3, SKOR1, SKP1, SLC12A6, SLC12A7, SLC16A11, SLC1A5, SLC22A17, SLC25A14, SLC25A29, SLC25A33, SLC25A38, SLC25A4, SLC25A53, SLC26A7, SLC2A1, SLC2A12, SLC30A9, SLC33A2, SLC37A1, SLC39A6, SLC44A4, SLC46A3, SLC66A2, SLC67A2, SLC7A1, SLC7A14, SLC7A5, SLC8A1, SLC9A7, SLCO3A1, SLIRP, SLIT1, SLITRK6, SMDT1, SMIM14, SMIM22, SMPD3, SMS, SNAI3, SNAP25, SNRPN, SNTG2, SOX12, SOX2, SOX5, SPHKAP, SPINT1, SPINT2, SPOCK1, SPON2, SPPL2B, SPPL3, SPR, SRC, SRD5A1, SRGAP1, SRI, SRP14, SRP9, SRPK2, SRRM3, SRRM4, SRSF5, SSB, SSR4, SSX2IP, ST14, ST18, ST8SIA4, STEAP2, STK26, STK32A, STK32C, STK33, STK38L, STK39, STMN3, STMP1, STRBP, STRC, STUM, STX1A, STXBP1, SUN2, SURF1, SYBU, SYN2, SYN3, SYNE2, SYNGR2, SYP, SYT1, SYT16, SYT17, SYT4, SYT5, SYTL5, TACC2, TAF7, TAGLN3, TALDO1, TAPT1, TBC1D1, TBCA, TBCB, TBCC, TCEAL1, TCEAL3, TCEAL4, TCF12, TCTN1, TDRD7, TEAD1, TENT5A, TERF2IP, TESC, TEX9, TFEB, TFF3, THAP4, TIMCC, TIMM8B, TKT, TLCD3B, TLE2, TLE5, TLE6, TM7SF2, TM7SF3, TM9SF2, TMC4, TMCC2, TMED4, TMED8, TMEFF2, TMEM106B, TMEM108, TMEM123, TMEM134, TMEM147, TMEM176A, TMEM176B, TMEM178B, TMEM179B, TMEM184A, TMEM254, TMEM255B, TMEM260, TMEM33, TMEM50A, TMEM59, TMEM61, TMPRSS3, TMPRSS6, TNFAIP2, TNFRSF11A, TNFRSF25, TNIP2, TNRC6B, TOM1L1, TOMM20, TOMM34, TOP1MT, TOR3A, TOX, TOX3, TPD52, TPPP3, TRAF4, TRAPPC4, TRAPPC6A, TRIB2, TRIM13, TRIM37, TRNAU1AP, TRPM8, TSG101, TSHZ1, TSLIG1, TSPAN13, TSPAN17, TSPAN3, TSPYL1, TSTD1, TTC19, TUBA1A, TUBB2B, TUBB3, TUBB4B, TUNAR, TXNDC17, TXNIP, TXNL4A, UBALD2, UBB, UBE2B, UBE2E1, UBE2E3, UBE2G1, UBE2J2, UBE2S, UCHL1, UCKL1, UCP2, UGT2A1, UNC45A, UNC5A, UNC80, UPF3A, UQCC6, UQCR11, UQCRFS1, USHBP1, USP22, USP3, UTP3, VAMP2, VASP, VDAC2, VDAC3, VIPR2, VMA12, VPS13A, VWDE, WASF1, WBP2, WDR54, WDR6, WHRN, WNK1, WNK2, WNT4, WRAP73, WRNIP1, WSCD1, XTBD1, YIF1A, YIPF3, YIPF6, YPEL3, YWHAE, YWHAH, YWHAQ, YWHAZ, ZACN, ZBTB18, ZBTB7A, ZCCHC18, ZDHHC1, ZDHHC2, ZMYM2, ZNF184, ZNF236, ZNF24, ZNF3, ZNF516, ZNF664, ZNF778, ZNF814, ZNF83, ZPR1

Column: 41467_2025_62523_MOESM11_ESM.xlsx-Fig_8c-f_Sup_Fig_11c-g-Unnamed_21
Genes (1256): ABCA5, ABCC9, ABHD14A, ABHD16A, ABHD6, ABRACL, ABTB1, ACAP3, ACLY, ACSL3, ACTB, ACTG1, ACTL6A, ACTL6B, ACTR1A, ACTR3B, ACVR2B, ADAM11, ADAMTS5, ADAMTSL1, ADARB1, ADCYAP1, ADD2, ADGRB1, ADGRG1, ADGRL3, ADGRV1, ADIPOR1, ADPRHL1, AFAP1, AFDN, AFF4, AGAP3, AGFG2, AGO1, AGPAT1, AGTPBP1, AHCYL2, AK1, AKAP13, AKR1A1, AKR1C3, AKT3, AMER2, ANAPC13, ANKEF1, ANKFN1, ANKRD24, ANKS1B, ANXA4, ANXA6, AP3B2, AP3M2, APC, APC2, APH1B, APLP1, APOL4, AR, ARC, ARG2, ARHGAP36, ARHGAP44, ARID1B, ARID4B, ARK2C, ARL16, ARL3, ARL4C, ARL8A, ARPC5, ARSK, ARVCF, ATAT1, ATCAY, ATL1, ATOH7, ATP1A3, ATP1B1, ATP1B3, ATP2A1, ATP2B1, ATP2B2, ATP2B4, ATP6AP1, ATP6V0A1, ATP6V0B, ATP6V0C, ATP6V0E2, ATP6V1D, ATP6V1G1, ATP8A1, ATP8B2, ATRX, ATXN7L2, ATXN7L3B, B3GAT2, B9D1, BAALC, BAIAP2, BAMBI, BASP1, BAZ1A, BAZ2B, BBLN, BCAR1, BCL11B, BCL2L1, BCL7A, BEX1, BEX2, BEX3, BICD1, BLOC1S1, BMAL1, BNIP3, BNIP3L, BPTF, BRAF, BRD3, BRINP2, BRSK2, BSCL2, BTBD10, BTBD17, BTG1, BTG2, C11orf96, C12orf57, C12orf76, C14orf132, C17orf75, C18orf32, C1orf54, C3orf70, CA10, CA8, CACNA1A, CACNA2D2, CACNA2D3, CACNB3, CACUL1, CADM1, CADM2, CADM4, CADPS, CALM1, CALM2, CALN1, CALY, CAMK4, CAPN10, CASD1, CASK, CASTOR2, CBFA2T2, CBFA2T3, CBFB, CCDC112, CCDC30, CCKBR, CCNB1IP1, CCNDBP1, CCNG2, CCNJL, CCNY, CCSER2, CD151, CD200, CD24, CD47, CD5, CDCA5, CDH2, CDH7, CDK16, CDK2AP1, CDK5, CDK5R1, CDK5RAP3, CDKN2D, CECR2, CELF3, CELF4, CELSR2, CEND1, CENPV, CEP126, CEP15, CEP170, CEP41, CEP85L, CERK, CERKL, CFAP263, CFAP298, CFAP36, CFAP95, CHD7, CHGA, CHGB, CHLSN, CHMP7, CHN1, CHRNA1, CHRNA3, CHRNG, CHST8, CIAO2B, CIB2, CITED2, CKB, CLDN5, CLDN9, CLDND1, CLGN, CLIP3, CLRN1, CLSTN1, CLUL1, CMIP, CNIH2, CNOT7, CNR1, CNTNAP2, CNTNAP5, COL13A1, COL16A1, COL6A1, COL9A3, COLGALT2, COMMD6, COPS8, COQ10B, CORO2B, COTL1, COX17, COX7A2, CPE, CPLX2, CPTP, CRACD, CRACDL, CRELD1, CRIP2, CRMP1, CRYBG3, CSNK1E, CSTPP1, CTBP1, CTNNA1, CTNNA2, CTNND1, CTNND2, CTXN1, CUEDC2, CUTA, CXADR, CYB5R3, CYB5R4, CYP51A1, CYTH2, DAAM1, DACH1, DAP, DBH, DBN1, DBNDD1, DCAF7, DCDC1, DCTN1, DCTN2, DCTN4, DCX, DDAH2, DDHD1, DDIT4L, DDRGK1, DDX24, DDX5, DGKD, DGKG, DHPS, DHRS7, DHX30, DHX40, DISP3, DLG2, DLG3, DLG4, DLL1, DLL3, DNAAF2, DNAAF3, DNAI1, DNAJA1, DNAJB5, DNAJC18, DNAJC6, DNAL4, DNALI1, DPP10, DPY30, DPYSL2, DPYSL3, DPYSL4, DPYSL5, DST, DTD1, DTX3, DUSP10, DUSP18, DUSP26, DUSP8, DYNC1H1, DYNC1LI1, DYNC2I1, DYNC2LI1, DYNLL1, DYNLT1, DYRK1B, E2F5, EBAG9, EBF1, ECEL1, EDA, EEF1A2, EFHC1, EGLN3, EIF1B, EIF4A2, ELAVL2, ELAVL3, ELAVL4, ELMOD1, ELOB, ELOVL2, ELOVL4, EMB, EMC4, EMP3, ENC1, ENHO, ENO2, ENY2, EPB41, EPB41L3, EPCAM, EPHB6, ERICH3, ESYT2, ETV5, EWSR1, EYA1, EYA2, EYS, EZH2, EZR, FABP3, FAIM2, FAM171A1, FAM20C, FAM219A, FAM241B, FAM89A, FANCF, FANK1, FBLIM1, FBRSL1, FBXO10, FCN2, FGF8, FGFR3, FKBP7, FLAD1, FMC1, FNBP1L, FNDC5, FOXG1, FOXO6, FRMD3, FRMD6, FRMPD1, FRYL, FSCN1, FSD1, FSTL4, FSTL5, FUNDC1, FXYD6, FYN, FZD3, FZD7, FZD9, G6PD, GABARAP, GABARAPL2, GABRB3, GABRG1, GADD45A, GALNT14, GALNT16, GAP43, GAS2, GDAP1, GDI1, GET1, GFER, GFRA1, GIPC3, GJC1, GKAP1, GLCCI1, GLDC, GMCL1, GNAI2, GNAO1, GNB1, GNG2, GNG3, GNG8, GNMT, GNS, GOLGA4, GOLPH3, GPC2, GPR161, GPR37L1, GPRIN1, GPSM2, GPX2, GRAMD1A, GRB2, GRIA2, GRID2, GRIK5, GRIN2D, GRIPAP1, GRK5, GSDME, GSE1, GSK3A, GSK3B, GSTA4, GSTK1, GTF2A2, GTF2I, GTF3C1, GUCY1A2, GXYLT2, H1-10, H2AC25, H2AZ2, H3-3A, H3-3B, HAGH, HCN1, HDAC2, HDAC5, HDAC9, HDGF, HES6, HIGD1B, HIP1R, HLX, HMGB3, HMX1, HNRNPA0, HOXB2, HP1BP3, HPCA, HPRT1, HRAS, HRK, HS3ST1, HSBP1, HSD17B11, HYOU1, ICA1, ID4, IFI44, IFT27, IFT43, IFT57, IFT81, IGFBPL1, IGSF1, IGSF9B, IL6R, IMPDH1, INA, ING4, INKA2, INPP5A, INSM1, INSM2, IP6K2, IQCK, IQSEC1, IRAK1BP1, IRX1, IRX2, ISCU, ISL1, ITGA7, ITGB8, ITPR2, ITPRIP, IVNS1ABP, JAKMIP2, JARID2, JKAMP, JMY, JPH4, JPT1, JUND, KAT6A, KAT6B, KCNB2, KCND2, KCNH3, KCNH5, KCNH6, KCNH7, KCNH8, KCNJ6, KCNK1, KCNK3, KCNMB4, KCNQ2, KCNV1, KCTD13, KCTD17, KDELR1, KDM1A, KDM4A, KDM5B, KDM6B, KDSR, KHDRBS1, KHDRBS2, KHDRBS3, KIAA0408, KIAA1191, KIAA1958, KIAA2013, KIDINS220, KIF19, KIF1A, KIF21A, KIF27, KIF3A, KIF5C, KIF9, KITLG, KLC1, KLC2, KLF13, KLHDC8A, KLHL14, KLHL23, KLHL24, KLHL35, KMT2A, KREMEN1, KRT80, KRT81, KRT86, KSR2, L1CAM, L1TD1, LAMTOR5, LANCL1, LCMT1, LCORL, LDB1, LDB2, LDB3, LEPROT, LFNG, LGALS3BP, LIMD2, LIN7A, LLGL1, LMBR1L, LMNB1, LPAR2, LPGAT1, LRATD1, LRCH3, LRP11, LRP8, LRRC20, LRRC49, LRRC8D, LRRIQ1, LRRN1, LSAMP, LTAP1, LURAP1L, LY6E, LY6H, LZTS1, MACO1, MACROH2A1, MACROH2A2, MAD2L2, MANEAL, MAP1A, MAP1B, MAP1LC3A, MAP2, MAP2K6, MAP4K4, MAP6, MAP9, MAPK8, MAPK8IP1, MAPK8IP2, MAPKAPK5, MAPT, MARCHF1, MARCHF5, MARCHF6, MARCHF9, MARCKSL1, MARK1, MARVELD2, MARVELD3, MBOAT2, MDGA1, ME2, MED17, MED24, MEGF11, MEGF9, METRN, MEX3A, MFAP4, MFNG, MFSD6, MICAL1, MIDN, MIEN1, MINPP1, MISP, MLLT11, MMGT1, MMP15, MOAP1, MOB4, MORN2, MPHOSPH9, MPPED2, MRAP2, MREG, MRLN, MRPL42, MRPL44, MRPS21, MSI1, MSI2, MTCL2, MTCL3, MTHFD2, MTMR4, MTSS1, MTURN, MVP, MXI1, MYCL, MYEF2, MYG1, MYL6B, MYO1B, MYO6, NAE1, NALCN, NANOS1, NAPA, NARF, NAT14, NAV1, NAXE, NBEA, NCAM1, NDRG4, NDST3, NDUFA7, NDUFB10, NDUFB11, NDUFB4, NDUFB8, NEB, NECAB1, NECAB2, NECAB3, NECTIN1, NEFL, NEFM, NELFCD, NELL1, NEU1, NEUROD1, NEUROD4, NEUROG1, NFIA, NGFR, NGRN, NHLH1, NIBAN2, NICOL1, NIPSNAP1, NKAIN3, NKIRAS2, NKX6-2, NME1, NME5, NONO, NOVA1, NPAS4, NPDC1, NPM3, NPTX2, NPY, NR6A1, NRCAM, NRDC, NREP, NRXN1, NSD3, NSG1, NSG2, NTNG2, NUDT9, NUMA1, NUMBL, OBI1, OCIAD2, ODC1, ODF2L, OGFRL1, OLFM1, ORMDL3, OSCP1, OTUD7A, P4HTM, PACC1, PACSIN1, PAFAH1B3, PAK3, PALM, PAM, PAPSS1, PARD3, PARD6A, PARP6, PATZ1, PAXBP1, PBRM1, PBXIP1, PCBP4, PCCA, PCDH9, PCDHA4, PCDHB2, PCDHGB6, PCLO, PCM1, PCNX4, PCSK1, PCSK1N, PDE3B, PDE4DIP, PDE5A, PDE6D, PDXP, PDZRN4, PEBP1, PEG10, PET100, PEX5L, PFKFB2, PFKFB3, PGAP1, PGAP4, PGF, PGLYRP4, PGM2L1, PHC2, PHIP, PHLDA1, PHOX2B, PHTF1, PIAS4, PIERCE1, PIEZO2, PIK3R3, PIN1, PIN4, PKD1, PKIA, PKIG, PKM, PLBD2, PLEKHA6, PLEKHB1, PLEKHO1, PLIN5, PLPP5, PLPPR1, PLPPR3, PLXNA4, PNISR, PNMA1, PNPLA2, PNRC1, PODXL2, POLR2I, POLR2L, POPDC1, POPDC3, POU4F1, PPDPF, PPM1B, PPM1E, PPM1L, PPP1R14A, PPP1R14B, PPP1R17, PPP1R27, PPP2R2B, PPP3CC, PRDX1, PRDX2, PRDX5, PREP, PREX1, PRH2, PRKG1, PRKG2, PRMT1, PRR36, PRR7, PRRG3, PRUNE2, PRXL2A, PSMF1, PTBP1, PTGES2, PTGR3, PTK7, PTMS, PTOV1, PTP4A3, PTPRS, PTS, PTX3, PVALB, QPCT, QRFPR, R3HCC1, RAB11B, RAB15, RAB26, RAB3A, RAB3B, RAB3IP, RAB4B, RABAC1, RABL6, RALGAPA2, RALGDS, RALYL, RAP1B, RAPGEF5, RASD1, RASGEF1B, RASSF10, RASSF3, RASSF6, RB1CC1, RBCK1, RBFA, RBFOX2, RBM17, RBMX, RBMX2, RBP7, RBPJ, RC3H2, RCAN3, RCN2, RCOR2, REEP2, REM2, RGMB, RGS10, RHBDD2, RHOB, RIC3, RIMS2, RIPOR2, RMC1, RNASEH2A, RNASEK, RNF150, RNF187, RNF20, RNF224, RNF5, ROBO1, ROBO2, ROGDI, RPAIN, RPRM, RPRML, RPS27L, RPS6KA2, RSBN1, RSRC1, RTL8A, RTL8C, RTN1, RTN2, RTN3, RTN4, RTN4RL2, RUNDC3A, RUNX1T1, RUVBL1, RYR2, RYR3, S100A1, SACM1L, SACS, SAMD14, SARAF, SARM1, SATB1, SAXO6, SBK1, SCAMP5, SCARB2, SCG3, SCG5, SCN1B, SCN3A, SCN3B, SEC11C, SEC24C, SECISBP2, SELENOM, SELENOS, SEMA3A, SEMA3B, SEMA6A, SEMA6B, SEPTIN3, SEPTIN4, SERINC1, SERINC2, SERTAD2, SETBP1, SETD5, SEZ6L, SEZ6L2, SF1, SGCB, SGCE, SH2D3C, SH3BGRL3, SH3GLB1, SH3PXD2A, SHC1, SHD, SHF, SHISA4, SHOX2, SHTN1, SINHCAF, SIX1, SIX3, SKIC3, SKP1, SLAIN1, SLC12A2, SLC12A6, SLC17A6, SLC22A17, SLC25A14, SLC25A22, SLC25A29, SLC25A4, SLC27A2, SLC35B2, SLC35G2, SLC38A8, SLC39A6, SLC44A3, SLC8A1, SLC8A2, SLCO4C1, SLIRP, SMARCA4, SMARCA5, SMARCC2, SMARCD1, SMARCE1, SMIM18, SMIM29, SNAP25, SNAP91, SNAPC3, SNRPN, SNTG1, SOCS1, SOCS2, SOWAHA, SOX11, SOX2, SOX4, SOX9, SPAG9, SPARC, SPATA33, SPOCK1, SPRR1A, SPSB3, SPTBN2, SPTBN4, SRCIN1, SRGAP1, SRP14, SRP9, SRRM3, SRRM4, SSBP3, SSC4D, SSR4, SSTR2, SSX2IP, ST18, ST6GALNAC5, ST7, STARD3NL, STAT3, STAT5B, STBD1, STK25, STK38, STK39, STMN1, STMN2, STMN3, STMN4, STMP1, STX1A, STX2, STXBP1, SUMO2, SUN1, SUPT4H1, SUSD1, SVBP, SVIL, SVIP, SYNE2, SYNGR3, SYNGR4, SYP, SYT1, SYT11, SYT14, SYT4, SYT5, SYTL5, TAF7, TAGLN3, TAL2, TAMALIN, TANC2, TBC1D10A, TBC1D16, TBC1D30, TBC1D8, TBCB, TBPL1, TCAF1, TCEAL3, TCEAL7, TCEAL9, TCF4, TCFL5, TCTN1, TDG, TEAD2, TECPR1, TENM4, TERF2IP, TESC, TEX9, TFDP2, TGFB2, TGIF1, THBS3, THSD4, THSD7B, TIA1, TIAM2, TIGD2, TIMELESS, TLCD3B, TLE1, TLE5, TMCC2, TMED2, TMED4, TMED8, TMEFF1, TMEM132A, TMEM134, TMEM14A, TMEM151B, TMEM164, TMEM167A, TMEM181, TMEM184A, TMEM59, TMEM98, TMOD2, TMPRSS6, TMSB10, TMSB15A, TMSB15B, TMSB4X, TMTC2, TMTC4, TNNT1, TOX, TOX3, TP53BP1, TP53I11, TP53INP1, TP53INP2, TPGS2, TPM3, TPPP3, TRAPPC3, TRAPPC4, TRIB2, TRIM62, TRIM68, TRPM8, TSG101, TSHZ1, TSPAN13, TSPAN15, TSPAN17, TSPAN2, TSPAN3, TSPYL4, TTC14, TTC28, TTC5, TTC7B, TTLL7, TUBA1A, TUBA4A, TUBB, TUBB2A, TUBB2B, TUBB3, TUBB4A, TUBB4B, TULP4, TWF2, UBA1, UBASH3B, UBE2E3, UBE2S, UBE2Z, UBXN1, UBXN6, UCHL1, UCKL1, UCP2, UGT8, UNC119, UNC5A, UNC5B, UQCC6, UQCRQ, USB1, USP11, USP22, USP3, USP9X, VAMP2, VBP1, VCAN, VPS37D, VWA1, WBP1, WBP2, WDFY1, WDFY3, WDR54, WIPI1, WNK1, WSCD1, WWC1, XKR4, XRCC5, XTBD1, YIPF3, YPEL1, YPEL2, YTHDF2, YWHAE, YWHAQ, YWHAZ, ZBTB18, ZBTB20, ZC2HC1A, ZC3H6, ZCCHC18, ZDHHC1, ZDHHC12, ZDHHC2, ZEB2, ZFP90, ZIC2, ZKSCAN1, ZMIZ1, ZNF195, ZNF286A, ZNF326, ZNF385A, ZNF428, ZNF462, ZNF467, ZNF48, ZNF503, ZNF516, ZNF536, ZNF593, ZNF638, ZNF664, ZNF706, ZNF737, ZNF775, ZNF827, ZNF84, ZSCAN18, ZXDC
